Gene lists read by software from the paper's tables and supplementary files (Rummagene). Names were converted to human gene symbols, whatever the organism studied; row order is not kept.

Genes (467): LGMN, SELENOP, RPL26, RPL23A, NT5C2, CCRL2, RPL24, RPL9, ADAP2, MIF, IER3, STX11, HS3ST1, ADAMTSL4, RPS8, TBC1D14, RPL8, DAPK1, RPL39, CEBPB, TPRA1, SOD2, SOCS3, MMP14, ADA2, RPL17, TTYH3, SIGLEC14, RPS2, CXCL8, MMP12, CCL4, ATP2C1, RBBP6, SLC39A8, ATP6AP2, LYN, SLC31A2, MAP1LC3B, RNASE2, DAB2, BMP2K, FCGRT, CHCHD2, ASAH1, LIMS1, CCL18, SLC43A3, ADAM9, CXCL10, BTF3, KLF2, HES1, NEU1, RPL22, PRDM1, SGK1, NOPCHAP1, ARHGAP18, ID3, PICALM, CD14, VEGFA, GIMAP4, CTSH, CTNNB1, LMO4, CD9, MYL12A, RHOQ, CYFIP1, ATF3, PRDX1, TSPAN13, JUN, RPL4, HLA-G, GPCPD1, PTGS2, CCL3L3, RPLP1, RPLP0, LILRB3, SLCO2B1, IRAK2, MERTK, TIMP2, C12orf75, RPS3A, CD300E, GBP5, SDS, CCL4L2, CEMIP2, SERPING1, IFI6, RPL27A, ATP13A3, NHP2, MS4A14, TSC22D3, ANXA5, SLC11A2, OSM, OLR1, LAMP2, FCGR2A, LYZ, MFSD1, LAIR1, RPL12, RAB1A, RPL7, RPL35A, ABCG1, TMEM176A, CD84, RPL7A, CCR1, SLC7A7, MYLIP, CD163, PARK7, TNFAIP6, EIF2AK3, RGL1, STAB1, GRB2, RPL5, IFITM3, GK, HINT1, BNIP3L, LEPROT, RPL37, LHFPL2, YBX3, LDLRAD4, SEPHS2, ABL2, LACTB, RPL34, CPM, GLUL, RHOB, CCL20, PLAU, DRAM1, TLR2, H1-0, RBM47, C1QA, SIRPA, MINK1, TNFAIP2, CTSC, RPL30, RPS26, SPP1, NFKBIE, HBP1, MT-ATP6, ADAMDEC1, TPP1, UBA52, FKBP15, NUMB, MS4A7, SIGLEC1, LPAR6, C1QB, NPL, HIF1A, ACP2, RAB20, PLA2G7, WDFY1, RPL38, GPR84, SDC2, MSN, NCEH1, SERPINB6, RPL6, ATP6V1B2, RPL10, ARL8B, IL7R, RPL13A, CGAS, MARCKS, FCGR2C, TPT1, DBI, RPS13, ARRB2, EREG, PILRA, TBXAS1, FMNL2, CCL3, RPL3, RPSA, RTN1, SDC3, LILRB2, CLEC4E, RPLP2, FPR3, LGALS3BP, SAMSN1, RPS7, LTB, C3, DOK3, RPL14, CTSS, GCH1, PLTP, SMAD7, GSAP, MT-CO2, TMEM176B, RB1, SNAI1, CARD8, METRNL, RNASE1, PLAUR, INHBA, C1QC, RPS23, GASK1B, RPL11, ITM2B, SLC16A10, SPRED1, SIRT1, VCAN, GALM, NAMPT, RPS29, MAF, VSIR, FTL, ETS2, MAFB, C5AR1, UBE2D1, MS4A4A, ADGRE2, RPS9, FOXO3, LRP1, HEXB, C3AR1, MMP19, RPS18, RPL41, PLXDC2, RPL28, RIGI, NFIC, GPNMB, ADRB2, FNDC3B, FCGR1A, RPL13, RAC1, SNRPB, IRF4, SEC61B, TFRC, EGR1, FCGR3A, RAB31, LGALS3, MB21D2, RPS5, PAPSS2, AHR, FCGR2B, FNIP2, IL1A, TCEAL3, MAPK6, RPS11, ATP5MG, RPL18A, SIGLEC10, ATP5MC2, TNFAIP3, OLFML2B, CCDC50, ANXA2, GRN, RPS15A, PPP1R14B, RPL21, MMP9, PRNP, RPL10A, NFKBIZ, TNFRSF1A, GOLIM4, APOC1, TMSB10, GZMB, ITGA5, CD1A, C1orf54, TCEAL9, HAVCR2, GLMP, WSB1, ZFP36L1, LIPA, NCOA4, BASP1, NFIL3, RPL32, NRP1, FCER1G, EGR2, GNS, ABCA1, PHACTR4, RPL36, EEF1A1, DSE, PLIN2, LRP10, FCHSD2, ACP5, CSTB, EEF1B2, HMOX1, SDCBP, AOAH, NFKBIA, TCEAL4, SERPINA1, RPL27, ETV5, SCARB2, FAU, LY96, NFE2L2, KCTD12, AQP9, RPS16, RPS12, CTSL, RPS17, ICAM1, PFDN5, NR1H3, FYB1, RPS21, TNFRSF10D, RDH11, RPS6, RPL37A, RPL35, SLC25A44, SLC43A2, RAB13, LCP2, PMP22, MPP1, XAF1, G0S2, TAGLN2, ACSL1, SGPL1, TRIB1, HCAR2, SELL, RNF13, DNASE2, RPS3, DMXL2, MKNK1, FOS, IL6, KLF6, RPL19, CRIP1, SLC31A1, ADM, DUSP6, CSF1R, RPL36AL, HCLS1, EPB41L3, EIF3E, ADAM10, IL1RN, CLEC7A, SAT1, CTSD, GM2A, CXCL2, OTUD1, LACC1, CREBL2, RPS27A, PHLDA1, DOCK4, A2M, RPS28, RPS24, RPS14, PFDN1, EEF1G, MGAT1, CITED2, PTMA, CD63, PTAFR, RACK1, LGALS8, MXD1, RPS25, TNFRSF1B, RPS4X, RSAD2, SLC11A1, CMIP, AMPD3, LAPTM5, RPS27, NPC2, RPL15, RASSF4, NACA, NME2, SLAMF8, C9orf72, IFIT3, SPIB, SLA, PLAC8, PSAP, CTSB, ZEB2, CREBRF, TMEM123, ANXA1, RNF19B, MSR1, RNF130, TGFBI, RPS19, CREG1, F13A1, PLD4, EMILIN2, ATP6V1C1, HBEGF, IL1B, RPL29, DAPP1, JCHAIN, TSC22D1, CXCL3, PNRC1
Column: jitc-12-8-s002.xlsx-Siglec1_Sig-Table_S1A_Differentially_Expressed_Genes_in_Tumor-infiltrated_Siglec1_DCs_versus_Siglec1-_DCs_from_scRNA_Datasets_Related_to_Figure_1

Genes (11): PHF8, MS4A1, CCDC18, BCL2, TP53BP2, CD79A, XPA, CNPPD1, CD22, ORAI2, TTC31
Column: jitc-12-8-s002.xlsx-Siglec2_Sig-Table_S1B_Differentially_Expressed_Genes_in_Tumor-infiltrated_Siglec2_DCs_versus_Siglec2-_DCs_from_scRNA_Datasets_Related_to_Figure_1

Genes (256): ID2, DNAJC15, CD81, FCGRT, HLA-DPA1, VASP, AP2S1, SELL, PSMB9, MIF, NDUFA5, SLC16A3, ATP5MG, HMGB1, APRT, NDUFA13, ARL6IP4, IRF4, DCTPP1, ZFP36, EIF6, ATP5F1C, ATP6V0C, GADD45GIP1, SPI1, LSM7, ITM2C, APEX1, PSMB10, RBIS, NR4A2, PTPN6, GAPDH, GPRIN3, NCF2, C1QA, SMS, PSMA6, ATP5PD, ARHGAP18, ZNF331, EIF4A1, ACTG1, CD59, ATP5F1B, HCK, TAF10, S100A10, LAMTOR2, CIB1, MGST3, TLE5, TRIR, IFI30, SYNGR2, OGFRL1, MZT2A, PAK2, RAB32, SELENOK, S100B, GPR183, S100A9, SEM1, JCHAIN, TSPO, ATP5F1E, IRF8, NDUFA2, PSMA2, SEPTIN7, AHR, AKR1B1, GPX4, ATP5MF, LAMTOR1, IK, EIF5B, DUSP5, TIMP2, CLEC4A, DRAP1, SRP19, FLOT1, PLEKHO1, KRTCAP2, FOSB, MT-ND2, NOP53, SELENOH, BACC1, MT-CO1, ARPC3, YWHAH, COTL1, EMP3, CHURC1, CKLF, ZCRB1, S100A11, CACYBP, HAVCR2, PKIB, RAP1B, S100A4, HERPUD1, DYNC1H1, ABI3, FCGBP, SCP2, TOMM6, ATP5PO, TFPT, HIGD2A, MT-ND4L, PPIH, RPA3, RAB5C, FBP1, ATRAID, P2RY13, PTTG1IP, FXYD5, USP8, DDT, PRMT2, PKM, NDUFA11, PTMS, CYBA, NME2, HLA-DQA2, MCL1, ERCC1, PYCARD, GNG2, LY86, UQCR11, UQCRH, NAA38, GNG10, CD52, IL18, CST3, RPL17, CDKN1A, S100A6, TSPAN13, ARHGDIB, CD1E, RPS15, TMEM14C, ALOX5, ITGB2, CXCR4, TMSB10, CALHM6, GBP1, SNRPB, RASSF4, TACSTD2, APOC2, PRELID1, RPL15, CIAO2B, CRIP1, RBPJ, RPL31, RGS1, ITM2B, MNDA, VPS35, ATP5PF, BACH1, GLRX, NDUFB5, CORO1A, BANF1, FGL2, ATP5MC3, EMC7, SNU13, CD83, CREM, ELOB, HLA-DRA, ATP5MJ, MT-ATP8, HSPA6, HLA-DPB1, NDRG2, GABARAP, RPL35, RPL18A, SIGLEC10, PHB2, RPL36A, C1QBP, EIF3G, EEF1G, LILRA4, SMCO4, FAM89B, ARF3, ZYX, AIF1, PABPC1, BLOC1S1, RPL18, CNDP2, RPS10, ATP5MC2, DECR1, NDUFC2, FCER1A, LGALS1, GSN, PPT1, RHOC, EVI2B, JPT1, CD33, NDUFV2, FTL, CD207, PGLS, TPMT, TMSB4X, NEDD8, EIF4A2, TUFM, ATP5ME, RGS2, CCT5, EIF5A, PSMA1, GZMB, CD1C, LST1, CLIC1, ATP5F1D, CD1A, SLAMF7, PSMD7, ACTB, AXL, HLA-DQB2, RPL28, NCKAP1L, TXN, CLEC2B, TXNIP, GMFG, RNASEK, CSF1R, MZT2B
Column: jitc-12-8-s002.xlsx-Siglec3_Sig-Table_S1C_Differentially_Expressed_Genes_in_Tumor-infiltrated_Siglec3_DCs_versus_Siglec3-_DCs_from_scRNA_Datasets_Related_to_Figure_1

Genes (26): FCGR3A, PRKACA, PIP5K1C, MMP14, GBP1, SLC31A1, C1QB, ITGB2, CCR1, CD84, CD81, C1QA, RRAGA, SCD, NR1H3, AIF1, RASSF4, A2M, TMEM176B, ALOX5, SIGLEC10, LAIR1, UBAP1, GPR84, SIGLEC7, SCIMP
Column: jitc-12-8-s002.xlsx-Siglec7_Sig-Table_S1D_Differentially_Expressed_Genes_in_Tumor-infiltrated_Siglec7_DCs_versus_Siglec7-_DCs_from_scRNA_Datasets_Related_to_Figure_1

Genes (9): ORC6, LMO2, FPR1, EBI3, SPAST, SIGLEC9, CX3CR1, INPP1, RNF135
Column: jitc-12-8-s002.xlsx-Siglec9_Sig-Table_S1E_Differentially_Expressed_Genes_in_Tumor-infiltrated_Siglec9_DCs_versus_Siglec9-_DCs_from_scRNA_Datasets_Related_to_Figure_1

Genes (235): C1QB, S100B, AIF1, RAB32, LILRA4, YBX3, ITGB2, GPR183, EIF3A, ABI3, FNIP2, CD1A, OGFRL1, LAT2, ACTR3, SPCS1, CXCL16, TPM4, PTP4A2, ATP6V1F, FPR3, CASP1, LCP2, LILRB2, CTNND1, APP, ATP13A3, IRF4, TLN1, SAMHD1, PLEKHB2, COTL1, BANF1, SGK1, ATP5F1E, ARF3, HIF1A, PGAM1, RPL31, SDF2L1, VASP, UQCR10, MSN, GRN, PPIF, LY86, CMIP, ARPC1B, CD163, PAK1, ADGRE2, FYB1, TAGAP, CLTA, HCK, NDRG2, FPR1, LGALS3, SLC8A1, SMCO4, LYZ, CLEC7A, HLA-DPB1, GZF1, FGL2, KCNMB1, PXDC1, ENTPD1, SRA1, TPM3, MFSD1, FCGR2A, LST1, IRF7, ARHGDIB, TMEM176A, PTGS2, TMEM123, ADAP2, IGSF6, RHEB, LIMS1, TPI1, TPP1, IFNGR1, ALOX5AP, GPR137B, PLP2, BASP1, CD48, ATP6AP1, CXCR4, PRDX3, PRELID1, CIB1, RAB31, CELF2, ZYX, TTC19, FCGBP, LGALS9, APLP2, RASSF4, SUMO3, CSF1R, CDKN1A, SLC39A1, SPAG9, SEC61B, SIGLEC10, RGS10, ITM2B, FCGR3A, SUSD6, MGAT1, CD86, DNTTIP2, CALHM6, PLD4, VOPP1, AOAH, GPRIN3, HAVCR2, ASAH1, CD84, ATP6V1D, C1orf162, CD59, ERP44, PTGDS, C1QC, REEP5, S100A11, BNIP3L, CKLF, LAIR1, DAPK1, CLCN3, CD83, ACTB, COXFA4L3, VSIR, SERPINB6, GMFG, NAAA, HNRNPR, ACP5, GSN, ATP6V1B2, FCGRT, HNRNPF, CREG1, TUBA1B, ZMIZ1, RAP1A, CEBPB, TIMP1, DUSP5, VPS35, PLXDC2, MAFB, CAPZA1, PITPNA, OAZ2, CLEC4C, FGR, SELL, IL3RA, CAP1, CD63, LAMP5, M6PR, RUNX3, GDI2, CYFIP1, ITM2C, HMOX1, RHOG, CALM3, SLC43A2, DNASE2, FKBP1A, ENO1, YWHAH, SLC7A7, VASH1, RAB10, TXNIP, PLAU, IRF8, LAMTOR1, SPI1, CPVL, CREM, MS4A7, C5AR1, TSPAN13, PLIN2, GZMB, PPA1, RAC1, CD81, YWHAB, IL18, PLXNC1, GLUL, TMEM176B, CST3, TXN, TACC1, FAM110A, NCOA4, C1QA, MMP14, CTSD, SERPINB1, PKIB, EIF3J, JCHAIN, CTSL, MNDA, STX11, CCT5, RXRA, CYRIB, TCF4, POLB, PPT1, UBE2L3, C1orf54, SSB, ATP1B1, RAB7A, UBE2A, AHR
Column: jitc-12-8-s002.xlsx-Siglec10_Sig-Table_S1F_Differentially_Expressed_Genes_in_Tumor-infiltrated_Siglec10_DCs_versus_Siglec10-_DCs_from_scRNA_Datasets_Related_to_Figure_1

Genes (67): BRCA1, TFDP2, SESTD1, G6PC3, SIGLEC12, APOL2, PARVB, RNASE2, KIF1B, ZFTRAF1, HLA-DRB5, ZNF3, ITGAM, CREB5, NAGA, DUSP6, RPS6KC1, PMVK, TBXAS1, HNRNPH2, DPF2, NCF2, MEA1, CSF1R, DNTTIP1, APOL6, TIMP2, RPIA, CCDC43, SMS, BLTP2, UMPS, NUP93, BLOC1S5, LAIR1, FBP1, KRI1, GPAA1, MCM2, ACP3, GLRX2, PYROXD1, SIGLEC10, CD302, FEN1, GPR155, GAL3ST4, UAP1L1, CWC27, TSEN15, SDC3, OLFML3, CDK11B, SLC6A6, C4orf33, CPEB3, PLOD1, LHFPL2, STAG1, SPAST, MED14, KCNE3, SLBP, RPGR, LPCAT1, MPV17, STARD3NL
Column: jitc-12-8-s002.xlsx-Siglec12_Sig-Table_S1G_Differentially_Expressed_Genes_in_Tumor-infiltrated_Siglec12_DCs_versus_Siglec12-_DCs_from_scRNA_Datasets_Related_to_Figure_1

Genes (45): CD14, GLMP, CD300E, ACP2, FNDC3B, PLA2G7, LILRB1, PSAP, TMSB4X, SLCO2B1, RPL39, NIPSNAP2, RPL35A, STRN3, OLFML2B, SIGLEC14, GRB2, RPL37, DNASE2, CD68, CCR1, SLC11A2, RPS3A, MSANTD3, RPL30, LAIR1, KREMEN1, NPL, VAT1, KIDINS220, SIGLEC1, NR1H3, MSR1, DRAM1, RPS24, FAM20A, NCSTN, CD163, CTSB, RPS27, RPL32, OAS2, PILRA, RPL34, CTSL
Column: jitc-12-8-s002.xlsx-Siglec14_Sig-Table_S1H_Differentially_Expressed_Genes_in_Tumor-infiltrated_Siglec14_DCs_versus_Siglec14-_DCs_from_scRNA_Datasets_Related_to_Figure_1

Genes (393): LILRB2, MYH7B, HNF4G, DRC1, RNF183, HK3, FOXA3, MS4A8, KLHL14, NOTUM, RGS11, CEACAM4, CXXC4, SIGLEC12, MLXIPL, KLHDC8A, NBEA, CYP2B6, CIMIP1, VSIG4, ALOX15, SMTNL2, CCDC40, C16orf89, SLC4A4, PPP1R14D, MEFV, PAX7, TCL1A, CAPN6, SMIM24, NCR3LG1, COLGALT2, TMEM178A, GAL3ST2, CD300C, VTN, AQP7, CA8, HABP2, ALX1, C4BPA, AQP5, RETN, ERLN, HTRA4, ZMYND10, IGSF9B, HAMP, GAL3ST1, CRYM, PRR36, EFNA2, TM4SF4, LRRIQ1, TFEC, NEXMIF, CKMT2, SCGB1D2, FAM149A, LGR5, DDIT4L, SLC6A20, BEND5, LCN12, SSTR5, MME, ATP6V0A4, TMEM35A, CCDC148, MUC6, MYRIP, IL12RB1, ALPG, PIP5K1B, REG1A, C2orf72, CFAP91, HTR3A, CTTNBP2, PLEKHB1, ODAD1, EPGN, CLEC12A, LRRIQ4, SCGB3A1, FBXO16, FUT7, ANKS4B, DNALI1, PPP1R1B, SST, PLCH1, SLC30A2, CD84, PLA2G2D, OLR1, ODAD3, DLX6, TSPAN8, EMX2, FREM2, FGF12, ZNF280B, STPG3, TEKT2, IL21R, CCL8, CD300LF, SPAG6, ASPNAT, C1QL4, NEK5, MAK, PCDH19, IGFALS, PLCB4, CCDC160, GLYATL2, CNGB1, RSPH4A, SOBP, ALOX15B, TFF2, CHST4, SLAIN1, TRIM10, SMIM31, FCGR1A, GALNT16, CDHR2, ODAD4, CFTR, MAGEA4, ELF5, GRM8, RIMBP2, LRRC31, CLDN2, ADRA2B, SIGLEC8, STXBP6, ELAPOR1, SP8, CFAP43, MCF2L, SLC13A2, DMRT3, CDH26, FGF9, MYO7B, CAPSL, CHGA, DNAI7, CYP26A1, NLRP7, DMRT2, MYO1A, CD80, CIMAP3, PPM1H, HOXB1, WDR38, GFY, MYEF2, ENPP3, EPS8L3, CRACD, P2RY13, CXCL11, SPEF1, PRAC2, LMO3, CATSPER1, SIRPB1, AQP6, DNAJC22, MT3, SIGLEC9, LTA, TUBA4B, SLC28A2, NEU4, HIF3A, LTK, GJB1, TBX15, SLC2A5, LGALS4, CIMIP5, DCDC2, OXGR1, ADH1C, PEG10, CFAP276, GPR78, ONECUT2, SLC38A3, TMEM52B, SIRPG, PNMA6A, MNX1, PPIL6, DPY19L2, TFF3, ZCCHC12, EMILIN3, KIR2DL4, SULT1C2, HS3ST6, IL22RA2, C7orf57, ROPN1B, C9orf152, CHI3L2, MMEL1, LRRC26, PPP1R9A, PLEKHS1, KRTAP19-1, CACNA1B, AK7, CLEC4E, SLCO4C1, MARCO, CFAP141, LILRB4, NME5, VPS37D, CLRN3, CDHR4, ADGRG2, ADGRE1, FBN3, CAMK2B, EFHC2, LEFTY1, CRTAM, CFAP70, GREP1, BEX1, TLR7, SLC9A2, NCMAP, ATP7B, HTR7, EYA1, ANKRD45, FPR2, CAPN9, PNMT, JAKMIP1, BMP3, LAIR2, KLHDC7A, SCGB2A1, IHH, LILRB1, ADAMDEC1, MUC5AC, LRRC10B, MSI1, RGL3, CD1B, CCL7, GSTA1, CFAP92, ROPN1L, MFSD6L, SGK2, ZNF474, SLC1A6, ARHGEF38, MRC1, IFNG, CFAP90, SP9, UPK1B, GFRA3, TBX21, SHH, PDIA2, GBP5, MUCL3, PNMA5, TMEM100, CHST6, SPMIP6, SOSTDC1, SIGLEC1, TNFRSF9, TM4SF5, TTLL10, SIGLEC7, CACNA1D, RNF186, C6orf15, NXF3, FOXA2, TLR8, IL9R, KRTAP5-1, WIF1, SLC39A5, KLRC2, CAPN8, SLC23A1, PPP1R36, CHST9, CRABP1, SAA2-SAA4, AIM2, FAM107A, NKX2-3, TTLL11, TMEM213, PACRG, CALHM3, CIMIP2C, FAM227A, MORN5, PROM1, PREX2, CLPSL2, NDP, RGS18, CDHR5, C4BPB, TOX3, HNF4A, DNAJB13, HMCN2, SSTR1, CYP2C9, ACSM3, CRISP3, FAIM2, PDCD1LG2, IL2RA, SVOPL, NWD1, LILRA6, CD244, GPR84, FCGR2B, HGD, MUC13, SCIMP, TDO2, ARMC3, GLDC, CCDC74B, CD209, RNASE2, CHIT1, CFAP77, KIAA1549, AGR3, DOC2A, CFAP73, KLRD1, KCNH3, VIL1, LHFPL7, DACH1, PALM3, CASP5, SIGLEC14, SERPINA4, ITGA10, NDNF, RIMKLA, CD33, TMEM238L, HRH2, NLRP3, LILRB5, LILRA4, ACADL, MUC5B, USH1C, CFAP210, ENTPD8, FAM81B, KIF1A, SIX3, PNMA2, NCR1, SGSM1, CDHR3, LDLRAD1, KIAA0319, PHACTR3
Column: jitc-12-8-s004.xlsx-sheet1-Table_S3_Differentially_Expressed_Genes_in_high_Siglec10_DCs_signature_subgroup_versus_low_subgroup_from_TCGA_CESC_cohort_Related_to_Figure_4

Paper: PMC11409359
